Gene lists read by software from the paper's tables and supplementary files (Rummagene). Names were converted to human gene symbols, whatever the organism studied; row order is not kept.

Genes (5): C5 C3 C6 C2 C4A
Column: mmc2.xlsx-TNF-α-Table_S2_Co-regulated_proteins_clusters_in_TNF-α_treated_neutrophils; mmc2.xlsx-TNF-α-Unnamed_10; mmc2.xlsx-PMA-Table_S2_Co-regulated_proteins_clusters_in_PMA_treated_neutrophils; mmc2.xlsx-PMA-Unnamed_10; mmc2.xlsx-LPS-Table_S2_Co-regulated_proteins_clusters_in_LPS_treated_neutrophils; and 1 more

Genes (659): IFI30 HDAC1 SAG MOGS GP1BB SLC25A6 UBA52 SERPINA3 ARRB2 RAB9B RNPS1 LMNB1 ITGB2 MYO1E LMNB2 RPL7 PIK3CD PSMD5 NRBP1 SLC22A25 NNT A2M H2BC3 CKAP4 TBXAS1 SNRPE CUL2 MAPRE1 TMED9 RPLP0 GSTM1 OSBPL2 FCGR3B RAE1 CD63 AP2M1 SELL EPB41 HARS1 HINT1 FLOT1 NDUFV1 SDHA PIP5K1B HBD RPL12 LSM1 NOP9 MT-CO2 RARS1 CD38 DDOST IFI44 PPP2CA C5 PTPN7 PYCARD MTARC2 RPS21 OLFM4 LGALS9C ADA2 LGALSL MAN2B1 PAK1 G3BP1 USP34 TXNDC12 HDGF BSG MMP9 AKR1E2 FCGR3A PHKG2 H1-0 UBE2L3 GYG1 PHPT1 CPSF3 JCHAIN GHDC FKBP2 GNB1 IGF2R COX5B RIT1 H4C16 HPGD ETHE1 REEP5 HSPB1 GATD1 PROS1 CLINT1 SNAP23 UFM1 OLR1 HNRNPC SNX12 LILRA3 RPS4X SPAG9 COPS7B CTPS1 CA4 FRYL VNN2 PSMB2 CEACAM8 THYN1 PPP1R3D RPL18 XPO6 TLR2 RNH1 ADAM8 LMAN2 CTSG NBAS GPX4 WASF2 ARHGAP17 LASP1 TPP1 IAH1 PSD4 VPS25 MGAM DYSF RPL10 ANO5 BRI3BP TBC1D2B PSMB7 GLA YWHAQ NDUFB1 BCAP31 SNX3 OPA1 APOE CLU TRAP1 AP2S1 SUB1 ATP5PD FCGR2A EPX BST1 SPG21 SUMO2 SRSF1 TPP2 GABRA3 PPIA DVL2 VAMP7 PCYOX1 JAML APRT HMGN2 FBL PRKAG1 KNG1 HYDIN ITGAM ATOX1 PPP2R2A STOM ASAH1 H3-7 PADI4 SLC25A24 ITPA SDHB AASDHPPT MPO TRIP12 MTDH GLIPR2 RAB27B PFDN6 SRP14 MYDGF SSBP1 ADGRE3 NSDHL PPP1R14B AIFM1 MBOAT7 SUPT6H CDC50A COMMD3 KALRN HCFC1 APOC2 NIPSNAP2 WBP2 JPT1 KRT5 CPNE3 CYB5R3 MAP2K4 PLIN3 TPD52L2 SNRPF ATP11B UTRN LAMTOR3 TCEAL5 SNRPD1 SLC35A5 OLA1 CPT2 MME ALG5 SFPQ BPNT1 PRPF40A RBM42 PDLIM1 TSG101 HMGA1 CHMP4B HMGN1 NADK CHORDC1 SLC25A5 ATP6AP1 NFKB1 LBR DEFA1B CAMP VTN SFXN1 ADPRS ABRACL AKR1A1 SIGLEC5 SLFN5 PPP1R7 DDX1 CD177 UQCR10 COX5A RAC1 HRG FGG APOA4 HBB ARSB APOD HNRNPLL VPS26B BMX BORCS6 LTF ANXA4 CYBA HSDL2 U2AF1 RALYL TMEM63A SF3B5 RNMT DGAT2 CYB5R4 DLGAP4 APOC3 SMAD9 PEF1 MCU ORM2 FARSA ERP29 HBA2 PRCP RPS6KA1 CCDC197 BCKDHA VPS35 COX6B1 ECHDC1 LRRFIP2 MMRN1 ERLIN1 CFL1 LZIC EHBP1L1 PECAM1 MAT2B SORL1 ALYREF FGA H1-5 MVP RBM25 EIF3B CFP ITIH2 RTN4 PHB2 RAB4B CAVIN2 MINDY1 SIRT2 STXBP5 SRM PTP4A1 CLC MTCH2 TMF1 RAP2B ISG15 SNCA RIPOR2 H1-4 ABHD14B CEP85 WDFY1 CAB39 FPR1 SPCS2 HPCAL1 A1BG RPL22 PRRC1 KLHDC2 RAP1A ANPEP GPSM3 PPP6R2 ELANE AMDHD2 CGGBP1 GABARAP DSTN TMED10 MANBA BANF1 DDT SERINC1 MIF STT3B SEC22B CACNA1G F2 ANP32B SERPINB6 AGO1 GNPDA1 BZW2 AFF2 ATP1A1 RPL10A SLC25A11 PIGK FPR2 NUP43 SNRPD2 RABIF CLEC12A ITGA2B RNASE3 MSL1 SELENOH AKT1 TUBB4B GUSB CNOT3 NUP155 PUS1 EML3 UBE2D3 PF4 TUBB COX7A2 GNB4 MYL6 PTTG1IP HP1BP3 C9 TMEM205 CLEC5A CC2D1A DNAJC3 RAD54L2 NONO LITAF ALB FNBP1 DEFA3 RTRAF KCTD12 HPX RPL24 HDAC6 ISG20 WDFY4 CYBB ACAT1 SNRNP70 CAB39L RETN HLA-C H2BC12L SIRT5 PCBP1 SLC44A2 API5 BPI IRAK3 DNAJC8 NLRP13 CACHD1 PURA H1-10 AZGP1 C4B_2 KIF21B WDR5 TNFRSF10C PRDX2 COPS2 CBX1 ATP6V1D PPIB DPYD PSMD13 KRT1 GBP4 SASH3 PHF5A IMPDH2 RPL29 NUDT1 KIF13A CARHSP1 YY1 PON1 MARF1 HNRNPA0 HLA-B DDX10 EVI2B BLVRA ATP8A1 PTMA CRKL GYS1 PPP6R1 PARP14 ELMOD2 EIF2S1 SRC C19orf38 CD36 PPA2 HLA-E AGTPBP1 SEC11A PGLYRP1 ITGB3 CCDC9 TMED4 H3-3B DOCK5 LPA UBASH3B SNX1 WASHC5 AP1G1 LSM3 DUSP23 YBX1 ANXA11 PRDX4 FAM114A2 BICD2 RPS8 F5 PTPN11 CD93 CEACAM6 GNAI2 GNG10 COPS3 YIPF5 RAB5B NUP153 NDUFS1 NRBF2 RPL17 DOK1 PPP4R1 EIF5A WDR77 AGL GPAT3 FTH1 C3 ACIN1 GRN CSNK2B RPL13 ARPC5 LIMD2 H2AX CPNE2 NUP210 FLOT2 KIAA0513 CFH PF4V1 PSTPIP2 FCER1G RPS16 ITGAX SERPINC1 HNRNPAB ITIH4 HINT3 AK1 CBFB NUP54 CD59 PAFAH1B2 GLRX RGS19 APOA1 FGB TF TMED5 TGFB1I1 ECHS1 FCN1 H2AC21 PSRC1 DSG3 PLA2G4A EIF4E PTPRJ SPN GNAI3 TMEM43 EFTUD2 PLP2 HMGB1 RASSF5 NUBP1 C4A KRT9 SPCS3 HSPA4 KTN1 TTR CDK5RAP3 CFB FCAR VDAC3 VDAC2 TRADD CHIT1 SARS1 SCAMP2 RPS20 RPS10 PHB1 CNPY2 NF1 CP CD47 POTEF RAB27A OTC LYZ USP4 ANXA1 ACO2 CAPZA1 OXSR1 COG1 EIF3J ENOPH1 CALU RPS9 FGL2 ARHGEF11 LGALS3 LILRB2 NDRG1 AZU1 NEDD4 CTBP2 SPAG17 HDGFL2 SRRM1 TNFAIP8 TBC1D13 ICAM3 TGFBR2 PCBP2 ALOX5AP RAB19 VNN1 SLC15A4 KRT77 KRT14 ARL6IP6 CRISP3 HNRNPA3 FABP5 PARK7 ATP8B4 RAB21 ANKRD30A CD44 LAMTOR2 S100P ARPC4 BABAM2 APC2 COMT RASA2 PGP ITGAL RIGI TRIM28 AHSG CPSF1 TAOK3 TMBIM6 RAP1B DOCK11 PSMB3 SEPTIN2 COPS5 ARHGAP18 PTBP2 QPCT GARIN4 QSOX1 RAD21 SRGN TMX4 GC ABHD16A MFN2 PTX3 USP39 SPPL2A ARL6IP5 ACAA1 SYNE3 ORM1 DLST CA2 APOA2 APOB
Column: mmc2.xlsx-TNF-α-Unnamed_1

Genes (666): RPS2 CAVIN4 ATP6V0D1 DOCK5 CDV3 SLC25A20 RUVBL2 IL16 APCS REEP5 KRT1 NUP210 SLC25A11 GBF1 ATP6AP1 GGCT SEPTIN2 EIF5A CHMP1B IFI30 ST13 KERA PPID APOM GP1BB ARHGEF18 SIGLEC5 LILRA6 TYMP C8A BPNT1 PSMC3 SERPIND1 KRT78 LCN2 CPT2 AGT FUBP3 AHNAK CSDE1 ITGA2B JCHAIN DOP1A PLXNC1 H2AC7 SLC17A5 PABPN1 ARL6IP5 PADI4 PSAP C8B PPFIA1 SNAP29 IGF2R IFI44 CAMP RPS6 YWHAH PPBP SRRT ZNF180 GAA NFKB1 LST1 YWHAE KNG1 TUBA4A FCAR C2 H2BC5 ARHGAP26 LRG1 PF4 PDLIM7 LRRCC1 OSBPL8 PPP2R5D HYAL3 TPM4 MMP9 SERPING1 RPS7 CFHR1 ITGB1 HCLS1 B3GNT8 KLKB1 RPL26 ATL3 VPS26A MDP1 DEFA1B SULT1B1 SNRPD1 MTPN CA1 NHERF1 TPP1 EIF4B ANP32B FGL2 QKI MSL1 IFI16 CPN1 ETHE1 DUSP23 SLC4A1 COX5B C4A CRYZ DDX10 C1QC TUBB MON1A HBB CFB LCMT1 MSL2 PIK3CD ANO10 MAN2B1 ZNF324B HYDIN SLC12A6 RAB11FIP1 TSPAN14 PPA1 SNX2 UQCR10 ATP6V1F LAGE3 NIPSNAP3A HM13 PA2G4 RDH11 CZIB LUC7L3 RPS19 GC PGLYRP1 PRDX5 SORL1 FADD MYO1E CD44 HMGN1 COPZ1 HNRNPAB SURF4 RPLP0 PABPC4 MMP25 NOP56 MEMO1 ZC3H7A DOCK8 KLC1 CD63 CHMP4B TBC1D5 EIF4H ORM1 ALOX5AP A2M PHB2 PRDX4 PROS1 DDX46 OXSR1 PHKB ARF6 C8G SIRPB1 FCN3 DDX5 NRBF2 GLOD4 DDT H2AC21 NCAPH POTEI CAPRIN1 BRCC3 C6 RAD23B RPS23 CAB39L PSMD9 APOB CTSD FCN1 SGK3 QSOX1 CDA TKTL2 RPS18 PRDX2 GLIPR2 LRRC47 LTF ALAD BST1 ANXA5 OSTF1 RAB33B C1R SELENOP POR DPYSL2 LGALS9C MAST1 HRNR SYPL1 USP39 LRMDA SIRPA CR1 POLR2A RAP1GDS1 CAST TXNDC17 WDR91 ORM2 RCSD1 SYTL1 EML4 RABGGTB AP2M1 CEACAM1 FGA DPP7 BOLA2B ZBP1 ACO2 ATP2B4 TSG101 AMBP CAB39 SFXN1 PLP2 PPP6R1 TAOK3 H1-4 TRAPPC10 HPRT1 TMSB4X H4C16 SERPINB1 USP3 CTSA ITGB3 NOP58 TOPBP1 MPC2 FPR2 CTSC ITGAL PPCS SERPINA3 MYADM RPL15 SERPINA1 MCU LTB4R BRI3BP HPR HK2 HLA-A RPL29 NELFCD IGF2 AIP THBS1 DEFA3 FUCA1 RLF CPQ SASH3 RIPOR2 USP4 VPS26B TUBB1 HBD LGALS3BP LMAN1 SERPINC1 RTN4 TIAL1 RPS16 RTN3 RPL12 SF3B1 OLA1 TOP1 MIEN1 APOC2 RPS29 TXN FPGT RPS5 RALA GYS1 APOA1 MAT2B SPTBN4 DMRT2 HSPG2 EIF3E MARS1 BLVRB GLRX NCF2 HBA2 SNX4 RPS14 C1QB FKBP2 MGAM SUMO2 F13A1 VAMP3 TUBA1A PRKACB PARP14 RALY CD5L APOE TPRKB CYB5R1 GLB1 NME2 RPL18 MYH14 RPL23A NUP155 RPS3 TMX4 CHI3L1 NAA50 AKR1E2 DCTN4 SRRM1 YY1 HDGF B2M LIMS1 RHOT1 CACYBP POTEF RARS1 EIF3I PCNA MMP8 RANBP1 RAB3D GYG1 PPP4R1 HSPA6 SNX1 S100A6 ACTC1 DTX3L ATP6V0C DDX6 EPS15L1 RBP4 PPIA RPL4 CP PRG2 LYPLA2 DDI2 BRK1 SNRPA VAMP8 MCEMP1 KHDRBS1 UBR4 TUBB4B PTBP2 TMED7 MOB3A RPL14 PSMD8 PSMD7 RPL30 PRAF2 DEK CFH KRT9 SRSF7 PICALM PGP C19orf38 PLG BROX CDC5L PRG4 GRK6 EIF2AK2 RPA2 C3 PRPS1 KRT5 SDCBP U2AF2 H2BC12L SIPA1 C4BPA RPS25 EPX CHORDC1 FGD4 RPS4X CARD16 AFM CD47 CAPZA1 TSTD1 CD38 SERPINA5 MIA2 PGLYRP2 ITGAX TTLL12 PON3 FCGR3B PNP NCLN FABP5 CLU H3-7 RRAGC TPM3 MAP2K2 RPSA KRT2 PARK7 METAP2 CLTB CLEC12A RIGI CEACAM6 CIAO2A NPM1 HDHD2 AGTRAP HP HSD17B4 C5 BPI C1S CASP3 THYN1 IGFBP3 PTBP1 PRCP PSME1 RPS10 TXNDC12 VNN2 ATM SOD2 SUMF2 HEXA ATP5IF1 RPL11 EVI2B UBE2I EEF1D H2AX OLFM4 NDUFA13 PIGT GCN1 SAA4 SYCP1 CSTA SELL NUDT3 CUTC TNFRSF10C MEFV APOA4 ADK PFDN6 ERFL FCGR3A FGB PTX3 CFHR5 RPL10 APOC3 HRG KLF11 COTL1 LGALSL ATP5PO VTN H2AC6 CA2 HEBP2 ADRM1 RAB8A FYB1 DNM3 UBQLN1 FGG APOA2 DBI TPP2 FHOD1 BTD PON1 NCSTN MANF GPX3 RPL22 CYB5R4 SGTA ACAA1 ITGAM PTPA CAMK2G ABCF3 PIP4P2 H1-0 CTBS CRLF3 STT3A CROT LRRC25 TF LYZ VDAC1 CUL4B LBP A1BG CLEC4E RPS8 HYOU1 CARHSP1 CXCR1 KRT10 PCMT1 ATP5MG CRISP3 SEC62 AARS1 EMB SNX18 CYBA ACAT1 RPS3A CFI H1-5 DPYD AZGP1 TRIM28 AHCTF1 LRP1B BMX STXBP5 IGFALS ALB SAP18 LRCH4 GRK2 EIF3D CENPE MPDU1 BASP1 NPC2 PCBP1 PSIP1 DNAJC3 SMIM24 ANP32A OLFM1 DBNL H2BC3 LPA ANPEP MMRN1 SNRPE CCNY CEP290 FCGR2A CHIT1 MAVS PDCD5 FN1 SCAMP2 ARL8B DTYMK NUCLEOLIN FAM107B CELF2 SEC63 HPX AVL9 LAMTOR2 SLC35A5 SHROOM3 CFP APOD C4B_2 TES DHCR7 RPL5 PARVB ACAD9 APOH ADA2 YWHAG CHMP4A ARF1 MYH7B LUC7L2 CCDC197 GPAT3 HNRNPC NEDD4 AHSG NHLRC2 F11 ECHDC1 PFDN4 CCDC102B PRKCB DAZAP1 F2 BCL2L13 CD14 SLK SNRPD2 KIF21B C7 USP17L10 CTNNBL1 SPI1 APOL1 YWHAB CLIP1 RPS13 NMI UBQLN2 GNG10 HEXB UBE2V2 HSD17B11 KPNA6 FKBP1A SERPINF2 TP53I11 SLC2A1 EIF1AX CHMP2B ADAM10 PPP6R3 SDHA LAIR1 TTR NUDT21 RPL13
Column: mmc2.xlsx-PMA-Unnamed_1

Genes (709): ABRACL ERAP1 ABCD3 HNRNPUL1 CNOT3 CLEC12A SEC11A ARGLU1 PPFIA1 NDUFA13 H3-3B RNF213 GCA GALNS MAP4 RAD23A PLEKHF2 HMGB1 ZC3HAV1 RPS25 RAB37 ALOX5 TP53I3 DDAH2 MYO9B APP DNAJB11 H2BC3 MMRN1 CHI3L1 TBC1D1 ATP5MF LRRC40 C5AR1 TOP2B LCN2 GSR MSRA RTN3 PNP ERLIN1 GP9 BMX GRN RPS4X TMSB4X PML ANKRD22 MPG CHMP4A PDCD6 CA4 CTSB TM9SF2 DKC1 NACA MOGS OLFM4 CHMP4B NDUFB1 SERPINC1 PSMB10 PSMB2 RPLP0 NUDT2 CNPY3 HACD3 SERBP1 SRSF1 PPP1CC EIF3J UBAP2L APCS LPCAT3 FTL C7 SF3B4 BLMH SPN PSMF1 PTMA RPLP2 S100A12 EHD4 SF3B5 TPP1 UBXN1 AKR1E2 APOD SLC16A3 FAM107B COPS7B MIF MMP9 S100A4 GPI QDPR PPP4R1 ANXA2 PTBP2 RPL22 BTD TAOK3 RIGI WASHC4 DHX15 RALY SNCA HPX GTPBP1 NT5C3A PRTN3 FCGR3A CAB39 PGP FLOT2 APOE C3 CHMP1B CNP PSME2 FCN1 GNG5 PSMB8 CPT2 TBC1D22A TRIP12 PSMD8 SEC22B DSTN QKI GSTM1 MCEMP1 CEACAM1 PLG NOP58 HADH KIAA2013 GNB4 QPCT ERP29 ELANE DPYSL2 CIB1 EHD1 PSMD7 OR4M2 FHL3 XRCC5 MANF UBE2V2 EXOC4 CLU PSMD5 SRSF6 F2 APOH NME1 TASOR2 HPCAL1 SUMF2 RPL24 TSPO SPPL2A ISG20 MSL1 CR1 H2AC21 CFH LTB4R SNX18 PXN SERPIND1 UBR4 SUMO1 G3BP1 CARHSP1 SURF4 HMGN1 AMBP DBI PTPN18 CC2D1A CD5L SELL FKBP2 CXCL8 ARL6IP5 MOSPD2 RARS1 SLC25A20 RABIF B2M USP8 ITGAM NUDT21 COLGALT1 VSTM2A GLIPR2 RPS21 NCSTN DDX10 CD93 MAP2K2 CP ELAVL1 SELENOF EIF4G2 C9 ARHGDIA IRAG2 HPRT1 ANP32E CHORDC1 FGL2 BTAF1 C4A PRSS8 APOC2 VDAC3 TSTD1 GLA OSCAR EIF4H SYPL1 PSMB4 H2BC12L RAD50 H1-3 CPQ AKR7A2 EMC1 RNASEL SYTL1 SRI LRRK1 BCL2L13 FTH1 LXN NUDT3 PRG3 NIPSNAP3A PSMB9 TAPBP ADAM8 OGA NDUFS3 SERPINB1 PSMD6 MOXD1 SLC35A4 WDFY1 COPS6 LPGAT1 MAPKAPK3 RAB6A SLC25A11 DDX39B LMNB2 MAT2A LRTM3 SSBP1 LSP1 PLAUR KRT2 PRDX5 SNX12 RPS13 KIF2A NLRP13 H2AX TUBB3 SRSF5 IYD LYZ DEFA4 RAB13 RPS20 MAGT1 SEC24B PPBP KNG1 PIP4P2 FN1 RPP38 APRT SUB1 FGB CD48 ACOT9 C1S TPD52L2 GDI1 AP1M1 ABCB6 PPID SAMD9L TNFRSF1B RPL6 C8G ZMPSTE24 H3-7 PSMC4 CAMP SGK3 RPS19 RIPOR2 MMP8 PCYOX1 OXR1 VAMP3 GDI2 PRG2 SCFD1 RECQL OLA1 HBB MDP1 LRRC25 HSD17B12 CPT1A STAMBP CHMP6 NAP1L4 NPM1 RTCB IAH1 DEFA3 CLEC4D LZIC SERPINB8 IGSF6 MEGF9 DERA PSMA2 HP1BP3 ORM2 RTRAF UBE2L6 RPL4 CD200R1 FKBP15 RPL23A TSPAN14 CNBP NHLRC3 WAS LUC7L2 SRP68 NEK7 TSG101 MDH1 TGFBR2 GJA8 ANP32B BANF1 CARD6 HBD MT-ATP6 UCHL3 FUCA1 TUBA1A PDE6D C4BPA FRYL BPI OSBPL2 MACROH2A1 GALM SEC31A H1-0 PSAP PUS1 EML1 APBA1 PDCD4 HLA-E FARSB RAB3D RPS2 RPS16 TMED9 HINT1 AZGP1 GCLM FCER1G HCLS1 VPS29 TPM1 CYB5R3 EIF4B TNFRSF10C CCDC38 GNAI3 ADGRG3 AIFM1 APOC3 TMEM205 PSMD12 SLC4A1 CHP1 LPA SLC25A6 ALB EIF2AK2 DNAJA1 BACC1 STK38 H4C16 APOA2 COTL1 CDK5 PGLYRP1 VNN1 RPS23 EPX ADK PIK3AP1 CACNA1G RPL29 IMPDH1 CEACAM4 AFM ITGAL ATP6V1E1 ECI1 RPS10 STAT6 GLRX EPS15L1 FYB1 LARS1 EPHX1 SPAG9 OSTC ITGA2B NLRC4 AP3M1 TIPE2 JUP DUSP3 MAT2B FKBP3 IFI44 RBP4 SSC5D IRGQ MCCC2 TXNDC5 ISOC1 DOK3 NDUFV1 SYNE2 GPS1 ABI1 TMED10 RPA1 MIEN1 B4GALT1 RNASE2 INTS5 FEN1 GNG2 MGLL TXNDC17 PRIM2 MGAT1 PARVG STT3A ITIH4 MAPRE1 ATIC H2BC5 FGG TCN1 COPE LBP TBXAS1 MBOAT7 AIP CFP TKTL2 MANBA TF LBR COPZ1 RETN RRAGC ORM1 AP2S1 A2M ERFL HNRNPDL NDUFS8 HRNR CFB PABPN1 VAT1 CISD2 GOT2 RPS27A BASP1 PSMD4 SERPINA1 ADSL DDT TRAPPC3 SP110 SERPINA3 UROD HYDIN DDI1 APOA4 MARCKS APOA1 GRK6 NDRG1 SNRPD2 VPS26A USP14 PIK3CD CYBA ARHGAP27 C5 OXSR1 TPRKB IGF2R ABR EIF2S2 CDC50A SERPINB6 CEP290 IPO5 RPL15 SNX4 TLR2 TTR KRT10 TMA7 SMU1 CPNE2 ISG15 PROS1 NUCB1 VKORC1 COMMD6 MYADM JCHAIN TBC1D2B APOB ESYT2 CHMP5 HDHD2 ARPC3 ACO1 RABL6 TIMP2 DNAAF1 DESI2 EIF3F QSOX1 NELFB BRK1 PPIP5K2 FLG2 WWC2 MEMO1 ATP1A1 AHSG TPM4 ACBD3 AGFG1 EIF5A PPA1 LCP1 DAZAP1 RRBP1 PTRHD1 USP7 RHOT1 DYNLL2 IKBKB GON7 OTULIN A1BG AGT CLC RPS15A TAGLN2 CFAP69 SF3A1 NUP93 ACAT1 DDX1 GC LILRA3 HMGN4 VPS11 CTSA ARL8B PYCARD HBA2 GOLGA7 PAK1 SNX2 BST1 PGM2 CELF2 HNRNPC GALK1 HMGA1 LRG1 DNAJC5 LAMA3 HRG DAXX EWSR1 PRPF40A ITIH2 MME GABBR1 CNN2 EVI2B OSBPL8 H1-4 CTSG IRAK3 AKR1A1 KHDRBS1 CD55 EFTUD2 CD47 ATP5F1C ERH ITPRIP TMSB10 ADPRS RTN4 PSMD13 CFL1 STBD1 PLEK LST1 CCDC6 ATP11B ATOX1 HP PPP1R3D CDA CYB5R1 SAG ITIH1 THYN1 ACO2 THBS1 PFDN4 LGALS3 HGS TOR4A MPDU1 RAC1 KRT1 RBM14 SPCS3 LASP1 RLF POTEI C4B_2 CRKL FGA PITPNB UGT3A1 LSM2 VTN SASH3 PON3 CARD16 GUSB ITGB3 CAB39L RBM8A GNPDA1 LANCL1 RPA3 NAP1L1 PGM1 SERPING1 GYG1 CCS DDX6 SNRPD1 PSMC1 PSMB3 RASSF2 CROT CLIP1 BZW2 PPP2R5A HMGN2 ARHGAP25 PTX3 PF4 UFM1 KDM4A RPL7 CLEC4E H1-5 H1-10 RNASET2
Column: mmc2.xlsx-LPS-Unnamed_1

Genes (159): EML3 APOA4 RALYL NINJ2 ITIH4 CR1 CFL1 DUSP23 PHB2 FBP1 LRMDA COX7A2 CFP CCDC17 RAP1A C3 C5AR1 CD58 A2M ARL6IP6 ITGB2 PLBD1 SUMO2 APOC2 ISG15 UFM1 APOE TPD52L2 KLHDC2 GP1BA SLC35A5 OTC GNG5 ALG5 OSTC DDX10 FCGR3B GBP1 LMO7 DPYSL2 LPA DNAH5 PHKA1 SSRP1 AK1 CFAP44 APC2 SPPL2A CLC CD59 ITGA1 CSTA PLP2 H1-5 MT-CO2 APOA2 UBASH3B KAT6B HNRNPC CDK5RAP3 GC PPP6R2 LSM1 CTSG GRN H4C16 C4A DUXA EPX ITGAL LAMTOR2 RAP2B APOC3 TF UCHL5 ANP32B TMEM205 VDAC2 PCBD1 PADI4 COX5B IFI44 ARHGAP17 COX6B1 H1-4 ITGA2B PECAM1 LYZ RPL12 TMED7 PHB1 CHMP2A SLC25A6 SELENOH ITPA ISG20 CHMP4C AZU1 ALB PTBP2 HKDC1 SLC35A4 ITGB3 HRG TMED10 BANF1 RASSF5 SLC22A25 CAB39 KTN1 CAB39L HMGN1 CEACAM8 STAG1 APOA1 RPS8 AP1G1 MYO1E RPL18 VDAC3 GLRX MMRN1 CA4 REPS2 GCK GLIPR2 TMED9 BSG LMLN MTARC1 MCTP1 GAS7 MMP25 LILRA2 GPX4 BCL2L13 RPE LBR ANPEP ELANE H3-7 MCU NRBF2 RNASE3 CEP290 ECHS1 COX5A RPA1 GIMAP8 RPUSD1 SH3BGRL2 RAD54L2 PSTPIP2 HYDIN TMED4 TMEM63A CACHD1 CPNE2 DNAJB11
Column: mmc2.xlsx-Poly_IC-Unnamed_1

Genes (1373): S100A4 PSMA3 SCRN1 FGB SAMHD1 FLNA GDI2 PPA1 SEC22B DNM1L OAS1 TSG101 PTMA ATOX1 CNDP2 ANXA11 VPS29 PAK1 STX7 RAB7A DSC1 MCTS1 SEMA4D C9 CLTA OLFM4 SEPHS1 ETFB LRG1 MSN RNF14 RPS2 AP2B1 ARF4 RPS12 PTBP2 DDAH1 ACAP1 SIPA1 GUSB HSP90B1 MAP9 ATP6V1F CPPED1 SEPTIN9 DAZAP1 AHSG MACROH2A1 CPNE3 SULT1B1 ACTN2 H1-0 ADK CNOT3 SKAP2 FKBP1A CLTC RAB1A SRGN WIPF1 VARS1 PCBP2 MAPK14 SEMA4A ASRGL1 SNRPE PAFAH1B2 RPS6KA3 ARHGAP15 PFAS TANGO2 MAPK1 ADISSP CLEC4D PPP2R2A CARD16 USP14 ARHGAP25 PCBD1 RPA1 TNFAIP8 PTPRJ HNRNPUL2 PAICS TSTD1 KHSRP SUB1 NCF2 UBA7 DYSF XRCC6 H3-7 LMNB1 EML4 SORD PMM2 LXN EEF1B2 ALB PDIA3 EIF6 CP INPP5D DCPS CST7 RNASET2 ARHGDIB TXN RPIA TIMP1 ITGAM HNRNPA2B1 BPGM CAPN1 ARHGAP1 JPT1 GGCT SEMA4B UBE2L3 COPB2 CBL PSTPIP2 FKBP15 COPA RAB33B STAT3 WAS RNASE3 LHPP HSPA4L ABI1 ORM1 HNRNPUL1 HDHD2 DEF6 GUK1 RPL13 CCT5 AMDHD2 CRISP3 PDXP PABPC1 FUBP1 FGL2 TNPO1 PEF1 ATG3 PPBP HNRNPK NME2 RGS14 RBM39 SKIC8 NUTF2 UBE2D3 HMGN2 PABPN1 TXNDC5 CLIC1 SFPQ AMPD3 SMC1A HLA-C CAMK2G ADPRS MMP9 PGLYRP1 CR1 GCLC PPP1R12A TREM1 PEPD ARAP1 TF ARPC4 RAB21 EIF2S1 PRCP NUCB1 HNRNPH3 ACADM DDT ERP29 LSM6 PTGR1 PSMA2 PIP DPYD ZC3HAV1 ANXA6 TLE3 BORCS6 ISG20 PGK1 ARG1 RPS16 PPM1F DARS1 VNN2 TSN APPL1 HEBP1 MOB2 OSCAR MMP25 LASP1 PCNA HNRNPF IMPDH2 TMPO CARS1 LIMD2 IFI16 RARS1 UCHL3 VAMP3 MAPK3 RAB31 RPS23 CEACAM8 PRKCSH GGH TLN1 CRISPLD2 IFI35 AKR7A2 PDLIM5 PFKL DBNL CAPZA1 TTLL12 DNPEP GCHFR PNP CAB39 CA1 HSPE1 MYCBP2 RPL8 NANS SERPING1 MTAP ARSB PITPNA GBP1 HCK PDZRN3 MPO RAB35 PTPA LANCL1 PLEC CUTC RAB11B CRKL COPS4 HSD17B10 ARHGEF1 CAT ACLY WDR1 ZYX GSTM2 MAT2B MAP2K1 PSMA7 FCGR3B ANXA2 HP CFAP47 LAMP2 PICALM OTUB1 HCLS1 ATP6AP1 RFLNB ATP6V1A SULT1A1 AZU1 UPP1 NAPRT SAE1 UBA6 DIAPH1 GPI STK4 PRDX1 PFDN2 RGS19 H1-5 SP100 APOA1 MICAL1 LTBP1 GLO1 FN3KRP HSPA4 DPP7 MIF RACK1 ARHGAP9 PRPF19 GSTM1 SLC35A5 YWHAH VPS26A PRPF8 AP1S2 PRAM1 RAB2A TIPRL TARS1 CPQ ALG5 CCT4 PSMB3 SIGLEC9 ILF2 MX1 RPL10A CAP1 H2AX PKN1 CSTA PSMC2 STXBP2 PSMA6 TXNL1 HNRNPR CALR RAB1B BCAP31 NMI CDA FKBP2 KRT77 GMDS TNFRSF10C NPM1 CGNL1 GC WDR77 IST1 ALDH16A1 ANXA1 DSTN STOM NEDD4 PRKACA VAT1 PTPRE RPS6KA1 SET CBFB TRA2B ACTL6A BKGD RPL29 JUP UBA2 DCTN1 BACC1 TMSB10 EEF1G AGL MSRB1 ITGB2 TALDO1 FLNB ANXA4 RAB14 SFN HIP1 FYB1 CFL1 GANAB TPM3 ANP32E ORM2 LSM2 SNRPD1 TOR1AIP1 ARHGEF2 ABRACL LYPLA1 YWHAE SOD2 RANBP1 GNAI3 RNASE2 ARPC5L PARK7 IGF2R DOK3 KRT17 AAK1 MAP2K2 COTL1 QARS1 ADSL MOSPD2 SERBP1 DYNC1H1 GALT PRPSAP1 CSTB ARPC5 SIRPB1 APOH CHMP2A IARS1 BROX MARCKSL1 PLPBP LSM1 APBB1IP ATP4A APRT CFH RAB44 ITIH4 API5 EIF4E PDLIM7 EIF3A PSMB8 RCC2 HMGB2 APP ENOPH1 PSMA1 HNRNPH1 EIF4A1 GALK2 ISG15 GMFB PACSIN2 BPNT1 RAN EHD1 SMC3 ANP32B H2BC5 PDLIM2 PHGDH PSMD14 MYL9 LILRA5 DDX17 ACTN4 WASF2 GBP2 GPX4 RP2 GRHPR RAB3D TRAP1 GNB1 VCP ARPC2 BIN2 NHERF1 PXN PLG RPL7 SH3BGRL IQGAP1 AHCY ENO1 DRD2 GOT2 FGA PTER MLKL PFDN6 EIF3B TXNRD1 NIF3L1 LAMTOR1 TMX1 RPP38 PPA2 ALDOC IFIT2 ARSA LSM3 HSPA8 ESD MNDA HPRT1 PSMA4 S100A9 AIMP1 G6PD SNRPD2 RAB8B GMFG YKT6 VNN1 DUSP23 FERMT3 UFC1 SBSN VPS35 MAP2K3 LILRA3 PYCARD QNG1 C19orf38 CRYZL1 ADRM1 SHPK NCF4 CRLF3 LSM7 SMIM24 OSTF1 ERLEC1 SNRPF HSPA9 PLEK CLIC4 GBA1 H1-4 OVGP1 OAS3 PITPNB TUBB NUDT3 FARSB TXNDC17 DPYSL2 DPP9 PPP1R18 TP53I11 STAT5B PGM2 LCP2 EGF STMN1 VTN ARCN1 APAF1 CMPK2 AGTRAP PSMD5 PGAM1 ARHGAP17 DECR1 TAGLN2 CHMP4B CYRIB PSMD11 SEC13 GYS1 YWHAG RPS11 RSU1 OGFR MYH9 WDR13 GALM FH PSMB1 ERO1A NEDD8 TNFAIP6 MAN2B1 NADSYN1 ACAT2 CNN2 BLOC1S3 ACTBL2 NAXE RAC1 PAK2 GMPR2 STIP1 GIT2 HNRNPM DEFA4 TCN1 NADK SUPT16H UBA1 FBP1 CCS SERPINB10 RPA3 RAB10 STMN2 GMIP NCKAP1L PAFAH1B3 SPTAN1 IFIT1 UGP2 TRIM25 SHMT1 DBI SMS CDC37 PPP6C KNG1 OXR1 TUBB4B RBP7 IQGAP2 HSP90AB1 MTHFD1 ARL3 MYDGF ERAP1 CSF2RA RPS6 AMPD2 LYN KPRP ISOC1 RHOG HMGN1 TBCA STIM1 PLAUR MDP1 SPARC RPS28 CTSA KRT13 CCT7 PHYKPL CSTF2 RAE1 ITIH2 PSMB2 G3BP1 FES ACTR1A ERH ANXA7 SSB ABHD14B RHOA THYN1 ATP6V1H H1-10 FLII ACP3 BLVRA EIF5 PREP FCGR3A TCP1 CELF2 ATP6V1B2 ASAH1 ARHGDIA MGAM ATP6V1E1 H2BC14 RAB27A LTF LRRK1 MRI1 CANT1 RENBP PSMB7 RPL15 ADAM8 PSMC1 HYDIN HRNR MDH1 GSTP1 PSMB10 PDCD6 H6PD A2M BOLA2B LRRFIP1 IMPDH1 CD93 HCFC1 GLUD1 PA2G4 VPS26B PF4 COL1A2 CACYBP HSPD1 THBS1 TPT1 APIP UBE2I TPD52L2 MMP8 VASP PDAP1 PSTPIP1 CTSC UFM1 PIGR TARDBP TPP2 GLG1 CBX3 POR CRYZ DERA DNPH1 HNRNPC NCF1 CORO1B GP1BA ARPC1B PAFAH1B1 SERPINF1 WARS1 MYO1F DSP AK1 ALOX5 ADA2 ACAP2 AK2 TSNAX LGALS3 F13A1 GMPPA KRT14 WIPI1 PDCD6IP ELOC TYMP PEBP1 CCT8 TOLLIP A1BG H4C16 NSFL1C SEC23A PRKAR2A COPG1 RPLP2 PSME2 SPTBN1 RNPEP APOBR UBE2M ARPC3 PLCB2 CORO7 SH3GL1 PDCD5 KRT80 ATG7 TBCB RPL31 KCNAB2 ACAT1 MPST NT5C2 TTR ANPEP DDB1 VAMP8 S100A8 SRSF1 MAP4 AGFG1 RPS4X KRT3 ACTR3 TTN GPX1 PNPO CANX TKFC PTPRC CASP1 PIK3R1 APOA2 PPIA EEF2 S100A12 SERPINA1 AP2A1 DSG1 SRSF6 HEBP2 VAMP7 PLXDC2 CTSZ TNFRSF1B RAB11FIP1 GALNS NAPA WDFY1 OLR1 HNRNPL ROCK1 MSRA CD59 FAH LTA4H IAH1 LCN2 QDPR ALDH9A1 ANP32A PTPN18 HK1 NUDT16 PRKAR1A C1RL SEPTIN6 NIBAN1 CKB XPO1 RPS25 RPA2 SMARCC2 ACO1 CAMP GRB2 TGFB1 GART FCER1G CTSS PSMB4 ASL MAT2A SEC61B KRT10 FNBP1 NIT2 CALU EVI2B CASP3 UBE2K GARS1 LORICRIN RPS9 PTPN6 LY75 RPSA SIGLEC5 CZIB PSME1 HNRNPA3 AMBP HPX RPL23A PPP1R7 LGALS7B ERP44 NUMB IL1RN BLMH SF3B2 HLA-B ZNF185 CLC CTSG HDGF NIT1 LGALS9 HSPA5 KRT6A CFP LDHA KCTD12 PPP1CA ADA EIF4H HK3 TBL1XR1 SEPTIN5 CDV3 PPP1CB AP1B1 STAT1 ACP1 C1orf159 PRDX5 CBR1 CAND1 SARNP NSF YWHAB PYGL RPL23 UNC13D ITGAL EDF1 SNX3 P4HB SECTM1 NQO2 SNX12 PLXNC1 SFRP2 NUCLEOLIN NARS1 ATIC HMGB3 UBE2V2 DEK DPEP2 BCLAF1 GCLM TWF2 APOE TOM1 LGALS1 ARPC1A PHPT1 TIMP2 GSS NAMPT UBL5 BPI SRSF4 EYA2 SNX2 STK10 VPS25 LAP3 WDR5 KRT9 SNRPD3 CYBB PPIH GNPDA1 CPNE2 PLIN3 ELANE ATP6V1D RETN TNPO3 CCT2 LRCH4 S100A11 PPIL3 HDGFL2 HBA2 CYBRD1 PRDX6 TMA7 LAMTOR5 FLG2 STRN TPCN1 ANXA3 MDH2 PSMB6 ADAMTS4 PECAM1 KRT6B SYK F2 AGO1 KBTBD11 GLRX PRPS2 LCP1 AKR1E2 CORO1A RPL14 SNX6 GAPDH IDH1 RO60 HBD NECTIN1 CAPNS1 HBB VCL ARID3A RNH1 WDR82 NME1 SERPINB1 OXSR1 PTX3 GBE1 ABCB6 RPL12 EFHD2 GLOD4 ADAR CPNE1 GP5 CDC42 GFUS CNBP SRP14 ENO3 PKM SH3KBP1 PRKDC HNRNPA1 CAPG ACO2 S100P SELL CHIT1 APEH CORO1C RTCB FTL TPI1 PGM3 PPCS FN1 CLINT1 BST1 AGA RAC2 BID ZNF831 HNRNPD COPE SERPINB8 PPIB EPRS1 LILRB2 LDHAL6B AGO4 RPE SH3BGRL3 COL1A1 VAPA SVIL DCTN2 CST3 CLU CDC5L QSOX1 DLD RBMX HSPA2 RBKS NAGK LSP1 RALB CD101 AP3D1 DNM2 CASP6 RPS8 USP15 KRT4 PADI4 IL18 AIF1 PRKCD HNRNPA0 SRSF3 DDX1 ME2 PSMA5 ANXA5 ATP5F1A PRKCB DCD HADH ZNF207 AKR1B1 ACIN1 MMRN1 SRSF2 IMPA1 RPL7A VIM GSR DDX3X PADI2 GOT1 GYG1 XRCC5 OLA1 IPO5 HARS1 CAST EIF3I MAP1S TIPE2 HEXB CD55 CAB39L SEC31A SNX1 PSMD7 ATP5F1B PGM1 RCSD1 FLG EIF4B CA4 CLEC12A DMBT1 B4GALT1 PLCG2 PSMC3 RPS3A TMSB4X CAPZA2 PFDN1 MGAT1 OVCA2 CSE1L STK26 PSMD10 SEPTIN7 GCA LMNB2 RTN4 RAB18 RPS21 PTGES3 TBC1D2B CCT3 PCMT1 LSM4 RASAL3 TTC38 HAGH NIPSNAP3A IFIT3 FLOT1 CD14 TYROBP VTA1 IL16 YWHAZ NRBF2 HNRNPAB PTPN11 CCT6A PTK2B SEPTIN2 PSAP SARS1 LAMTOR3 TAF15 CD177 KHDRBS1 PPIL1 TMOD3 MAPKAPK5 MATR3 RAB4B FAM107B ILK ARHGAP45 SNAP23 DNAH5 PDCD10 SERPINC1 AKR1A1 PGD CD44 S100A6 PYGB BAX AZGP1 CARHSP1 PSMD9 NPC2 CCDC183 NUDCD2 ENSA MACF1 LYZ RAB5B GDI1 KRT1 KPNB1 ALDOA BLVRB SMAP2 SNRPA1 CHMP1B ATP5IF1 BUB3 FDPS CMPK1 FGD3 CHMP2B PDIA6 MAPRE1 DCXR PPID ILF3 FNTA HINT1 NUP205 ARHGEF6 HEXA TNF PGP GMPPB LAMTOR4 AOC1 THOP1 RAD23B CORO2A LMAN2 LYPLA2 DDAH2 BCL2L15 ITM2B TES DDX39B XPNPEP1 SDCBP C3 DPP3 ECH1 MAPKAPK3 PDXK TUBA4A TBC1D5 CAPZB UBE2N TRAFD1 GNS CRYL1 MEMO1 PITHD1 CSK B2M CD300A CCDC88B FMNL1 LAMTOR2 ARHGAP4 JCHAIN PSMD2 RBBP9 GRN HSP90AA1 SND1 ITGA2B JAML ALAD FGG SRI IDH2 FABP5 RPL6 PSMC6 UBR4 EIF3J DHX15 CREG1 DEFA1B PGLS AP1M1 NONO ICAM3 ACTN1 ADSS2 FCN1 LILRA1 NPEPPS PIP4K2A ACTR2 PRDX2 ITIH1 CA2 PSMB9 PDLIM1 KRT2 CACNA1G LBR LGALS3BP PFN1 GALK1 LILRA2 FKBP3 CS PRDX3 SRP9 SNX27 PCBP1 KRT16 ADH5 SORL1 MVP KRT78 PAXX PTBP1 SMCHD1 TKT ALYREF DOCK2 FGR GIMAP4 IMPA2 LDHB PRTN3 KRT5 SGK3 CASP14 EWSR1 LPA SNX18 PLS1 SOD1 DNAJC8 GLIPR2 USO1 PPIF DEFA3 AP1G1 STX3 CTBS MYL6 RBBP4 CTSD PLBD1 RPS15A HMGB1 NT5C3A PCNP HNRNPU YWHAQ FEN1 SLFN13 GRK2 SUMO2 TBCK GNAI2 TPM4 CFB RPS18 ARF5 SRSF7 EML2 B3GNT8 BASP1 MYO9B GSN SLPI TPM1 SF1 EMD TP53I3 ATP6V1G1 BANF1 QPCT SERPINB6 ELAVL1 IER5 VPS4B EZR RAP1B SELPLG FGD2 CHI3L1 PPP5C APEX1 THRAP3 MTPN RBM8A EEF1D GSTO1 PPP2R1A KRT19 DDX46 LSM8
Column: mmc3.xlsx-secretome-Unnamed_2

Genes (466): DCXR HRNR VIM TNFRSF10C PF4 TUBB4B HLA-C LSM4 HSP90AB1 CMPK2 CORO7 FMNL1 CYFIP2 PDCD10 DNAH5 LSM1 B4GALT1 PPIB EFHD2 PARK7 ELANE ITIH4 ARHGAP9 HP UBE2V2 NT5C3A FAM107B OLR1 PPIL3 CREG1 BANF1 ADK PSMB2 ARHGAP1 RBMX PLS1 MDH2 CBR1 AMBP P4HB DOK3 NIPSNAP3A PSMA7 DNPH1 TLN1 FERMT3 SERPING1 CRKL ARPC2 CSTB AIF1 GLOD4 UBE2I HBA2 NADK OXSR1 ORM2 PPP1R12A ARPC1B WAS LTF SRSF7 PLBD1 PRAM1 CRISPLD2 NARS1 PRKCSH KNG1 CTBS AK2 SNRPD1 ITGAM SUMO2 TUBA4A MAPKAPK3 BLMH ABHD14B ZNF185 PYGB CRISP3 EIF4E HNRNPR OAS3 VNN1 TOM1 DSTN HSP90AA1 CASP14 APOA2 ADA2 ANXA2 FARSB EEF1D HK3 TIMP2 LAMTOR2 S100A9 CCT6A NONO PPA1 OSTF1 ORM1 FCGR3A GMPR2 HNRNPF RFLNB DPP7 GPX4 HNRNPH1 TXN VNN2 YWHAH STK4 PSMA6 TCN1 CARD16 MICAL1 ISG15 BLOC1S3 GYG1 PSMB6 S100P SERPINB10 EIF6 RAB14 SRGN QNG1 CFP CANX CORO1C VPS35 RNASE3 MTPN UBE2N QPCT TPD52L2 ANXA3 C3 TCP1 ATP6V1F PSMA4 NUCB1 PRCP TXNDC17 ACTL6A NUDT16 LANCL1 CLEC12A CDC37 OSCAR LILRA3 GCA A2M CAPZA1 ENOPH1 PRTN3 HBB AZU1 SERBP1 TOLLIP PPP1CB HNRNPM PRKCD PSMB9 CSE1L NUTF2 RAC2 YWHAG WIPF1 DLD FCGR3B FYB1 AKR1A1 ATP6V1B2 RAB7A PPP2R1A RHOA FKBP3 LSM3 PSMB1 TWF2 SCRN1 VCP CYBB PSMA2 NME2 ACP1 GLRX RAB8B BLVRB LYZ VPS29 HNRNPL PLAUR PTMA VAMP8 GNPDA1 CR1 ITGB2 TF GGH SIRPB1 EIF2S1 GBP1 SMCHD1 RETN RNH1 AOC1 PREP MMP9 NAXE THOP1 AHSG LGALS3 CLTC GLIPR2 SPTBN1 MAPK14 DBNL CTSD PFAS CD44 DPYD BST1 SLC35A5 CPNE3 STOM APBB1IP SDCBP CBL PSMA3 ESD TSNAX NAMPT ERAP1 LHPP PEBP1 CD14 MTAP TGFB1 PTPN18 EHD1 AZGP1 SEPTIN9 DDX3X DDAH2 RAB27A GSR SEC61B S100A12 SULT1A1 ZNF207 HSP90B1 IL1RN TMOD3 PRPS2 CDK5RAP2 RNASE2 PPBP CTSZ SEPTIN7 NMI CFB CNN2 EDF1 RCSD1 GCHFR XPNPEP1 CTSG LCN2 VAT1 FGL2 GC LAMTOR1 FGA RAB11B PDCD6IP MACF1 ANXA6 CDA CEACAM8 AP1B1 TRAP1 B2M FGB SRP14 PFKL PGLYRP1 ARPC4 PLEK GLUD1 APOH RAP1B SERPINA1 CP IGF2R A1BG STX7 ACAP2 PGLS PSMB10 RP2 HEXB ALAD LGALS3BP LILRA1 HMGB3 MCTS1 NQO2 MNDA PITPNA MYCBP2 LILRA2 EEF1G PSMB4 PSMD9 ATG3 ACTR1A MGAM ASL LYN MMP8 ABI1 GDI1 YWHAB HDHD2 TIMP1 SNX12 KCTD12 IMPDH2 SLC2A14 RENBP GCLM ALB NPC2 HAGH EPRS1 KCNAB2 LRRFIP1 PCBD1 PSMC2 SNRPB MLKL BPI CAMP SNAP23 MYL1 GNS CLINT1 ACTN2 PADI2 PSAP IMPA2 SH3BGRL3 DEFA1B AMDHD2 APOA1 GNAI2 PAK2 TUBB CALM1 CYBRD1 CDC42 JPT1 PSMA5 LRG1 TUBA1A HADH EIF4B THBS1 SEPTIN6 TMSB10 PDLIM1 SERPINC1 MAN2B1 FLG2 HNRNPUL2 MACROH2A1 PTX3 HMGB2 DDX17 LIMD2 PSMB8 RPIA CCT3 RHOG PLPBP LAP3 GBP2 MEMO1 CCT2 RAB21 YWHAZ ICAM3 SMIM24 MPO APIP CTSS AGA UBE2D3 LMNB1 PSMA1 GYS1 PADI4 RAN MYL6 ACTN1 FCN1 CAP1 TNFAIP6 CA4 LILRA5 RNASET2 CCT4 COPE SARNP HSPA5 TP53I3 CD101 TTR BROX CD93 QSOX1 GANAB LXN MVP PPP1R18 FGG PLIN3 OLFM4 MPST CD177 PPIL1 HMGB1 PDIA3 CTSC TLE3 EYA2 CHIT1 UPP1 CHI3L1 UFC1 GOT1 GRN HPX DDB1 CAPN1 MAP2K1 CKB ILF3 ACTN4 LBR RAC1 CCDC88B FGD3 CLU CCT8 DSP ERP44 SRP9 CCT5 MYH9 LCP2 CALR BKGD SELL
Column: mmc4.xlsx-Sheet1-Unnamed_1

Genes (72): MGAM HBA2 AZU1 PGLYRP1 FCGR3B GC SELL TTR PLPBP PTX3 TF CRISPLD2 LILRA3 ORM1 RNASE3 ORM2 KNG1 AGA LGALS3BP SEPTIN9 PLAUR QPCT QSOX1 CD93 CFB A1BG SERPINA1 HBB PLBD1 CTSG CLEC12A C3 AHSG SIRPB1 PPBP PAK2 OLR1 TNFRSF10C HP DEFA1B TNFAIP6 ICAM3 LCN2 LRG1 THBS1 GYG1 LYZ OSCAR MMP8 IGF2R PYGB OLFM4 ISG15 CTSS GNS TIMP2 SERPINB1 VNN2 FCGR3A CTSD APOA2 CFP CHIT1 CHI3L1 MAN2B1 TCN1 FGL2 PF4 ALB FCN1 BST1 B2M
Column: mmc5.xlsx-Sheet1-Table_S5_Candidate_granule-associated_proteins_identified_by_co-kinetic_analysis_with_established_granule_markers

Genes (19): FCGR3B CD93 CR1 CEACAM8 CD177 LILRA1 OLR1 LILRA2 VNN1 CD44 FCGR3A SIRPB1 SELL VNN2 CA4 ITGB2 CLEC12A LILRA5 CD14
Column: mmc6.xlsx-Sheet1-Table_S6_The_sequence_coverage_of_MS_MS_identifed_transmembrane_proteins

Genes (60): CPNE1 NAPRT AKR7A2 SERPINB1 WDR1 GALM PRDX3 PRDX1 PGAM1 GPI LDHA S100A9 LDHB PNP CAT ENO1 CASP3 SRSF3 ALDOA LCP1 CLC ARG1 NME1 BLVRA AGL CAPZB DPP3 ANXA4 MYL12A ANXA1 PKM PGD PRDX6 PYGL CYRIB VCL FBP1 HPRT1 TKT LTA4H ANXA5 PGM1 MIF HSPA8 GSTM2 PFN1 PGK1 GNA12 IDH1 S100A8 GAPDH IQGAP1 NPEPPS PHPT1 ADSS2 AKR1E2 DCPS TALDO1 NAGK HCLS1
Column: mmc7.xlsx-Sheet1-Unnamed_2

Genes (5): LTF CRISP3 CHI3L1 MMP8 OLFM4
Column: mmc9.pdf-1-LCN2

Paper: PMC12804025
